Paper: PMC7233639
Gene lists read by software from the paper's tables and supplementary files (Rummagene). Names were converted to human gene symbols, whatever the organism studied; row order is not kept.

Column: ACTA-90-87.nxml--Gene
Caption: Mendelian non syndromic obesity can have autosomal dominant or autosomal recessive inheritance (**Table 1**)  Genes associated with various forms of Mendelian non-syndromic obesityUCP3CARTPTCEP19DYRK1BKSR2LEPLEPRMC4RNR0B2PCSK1POMCPPARGPPP1R3ASH2B1SIM1TUBNTRK2ADCY3BDNF
Genes (19): LEPR, TUB, SIM1, MC4R, LEP, PPP1R3A, NTRK2, CEP19, UCP3, SH2B1, NR0B2, KSR2, PPARG, ADCY3, PCSK1, DYRK1B, BDNF, CARTPT, POMC
